Paper: PMC6485904
Source: Rummagene, which extracts columns of genes from supplementary tables. Genes are given as human symbols even where the study used another organism, and not in the table's order.

Column: pone.0215389.s002.xlsx-Sheet1-Name
Caption: 1.2-fold and with a significance of p<0.05 in each of the two comparison groups (**S2 Dataset**)  Genes found to change by 1.2-fold with p<0.05 in microarray analysis comparing transcriptomes of N42 cells treated with scramble siRNA or Pgrmc1 siRNA.This dataset was used for Ingenuity Pathway analysis of upstream regulators and for DAVID analysis.(XLSX)  Click here for additional data file
Genes (1552): NFE2L2, CCBE1, IFI16, SOX3, ACAT2, YARS2, OR2T4, EPHA3, ATF7IP2, CFAP46, NECAP1, DAZ2, FSTL5, UXT, INPP5D, OR2L13, PARD6A, ACER1, OR6C74, OR14A16, COL15A1, RAP2C, KLC2, C7, FXYD2, SH3GL1, TMEM14A, GGT5, BEX4, CHIC1, CELF6, TULP4, PPP1R14A, ZNF239, DLGAP1, HSDL2, SNTG1, ART5, AQP6, EPS8, RBP2, FBXO9, PTGR2, TMEM38B, KLK14, KDR, PF4, ZBED3, GABARAPL2, LRG1, CNR2, UBE2G2, OR11G2, CCDC14, NPM2, KCTD12, GATA1, ARMC3, CPS1, SYNPO2L, RGS14, QTMAN, VPS13C, SPRN, BHLHE41, PLA2G5, PNMA3, CD40, XDH, MED23, ZC3H6, ZNF503, CCDC3, RLN3, HEATR3, EMP3, LEFTY1, IRGM, MMP3, OR2A14, SENP8, KRTAP13-1, H2BC5, UACA, MAPRE3, MTMR10, DLGAP2, ACTC1, INSM1, GNG3, FGF2, RPS8, DOK5, PIWIL1, IRF6, CDC42EP2, MYH14, RTN4RL1, NQO1, RAB17, SIRT2, NEK4, SLC71A1, CCN4, CYP2F1, ST7L, APCS, RPP25, KMO, TNFAIP3, MYOG, IL1RAPL2, REG1A, SCNN1G, CCDC122, PLA2G1B, FGF21, IL17RD, H1-7, BRSK2, SLC25A33, CDH12, MEGF9, NT5C3A, CYP4F8, HLA-F, CLDN14, GSTK1, INTU, OLFML2A, PTGER4, OMA1, MAPRE2, CENPP, HTR3B, OR4C15, IGF2BP2, METTL6, OR51M1, SPSB2, C2CD2L, TRIM75, SATB2, RAB28, TMEM258, SLC1A5, ARMCX1, ZAR1, SNX22, MAFA, SAP18, GDF6, AGPAT5, TUSC1, ESCO2, SEMA4F, VPREB1, RYBP, ARPC5, UTS2R, RCC2, MMEL1, IL2RG, RAB40B, AMPD3, ADRB1, SCMH1, PDE3B, CSRP3, TAL1, E2F3, SLC2A5, TBC1D8, HMGXB4, GUCY2D, FCN1, ANGPT1, DIP2C, KRTDAP, SFTPC, TCEAL9, ACRV1, ARMH3, DMRT3, SLC6A9, CHRND, OR10AD1, HOXA4, MTERF4, IL13RA1, HMGB3, TIMM8B, CMAS, PHLDB3, ZIC5, MUCL3, MUC20, VWA1, IGFBP4, LRP1, BTN2A2, CREB3L1, FBXO5, PIP4P2, CAVIN2, SGMS2, CLEC3B, GAPVD1, GRIK1, FMR1, SCN5A, PGR, TRIM58, PRR7, LAMA5, IFT70A, GFRA1, LIPF, CCNE2, ACTR8, SERPINB8, SHISA2, SAMD7, GPA33, OR2A7, LRRK2, TNFSF11, ZDHHC16, PXK, ADAM23, PPP6C, RSRC2, CCR9, SYTL3, CCNO, SYP, WNT5A, PTK6, RAB27A, BCL7A, KCND1, RANBP6, MAP4K3, HOXB3, DRD3, PDE7A, OLFM3, CCR7, ITGB3BP, RNF148, CDCP1, TAS2R13, MATN4, GJD3, TYRP1, GNPDA2, HNF1B, DPP6, PRTN3, TC2N, ADAMTS10, ADGRL2, HTR5A, CRYGA, CHRNA3, ITM2A, SEC61A2, BMPR1B, ZBTB20, PITPNC1, COL1A1, TPST1, RWDD1, RNF151, RAI14, MRPS18A, RBM25, SEL1L, ZHX3, NR4A2, IPO8, MYCN, DPYSL4, SLC2A2, L1CAM, ELFN2, SLPI, GRPEL1, CARTPT, PBX3, PDXP, GLYCTK, ANKRD35, HTR2B, OR8B12, B3GALT4, SYT17, UGT2B28, NKRF, PTPRC, SH2D1B, ITGB7, CTBS, TCIM, DIRAS1, GREB1, GPR132, CABP2, GLS, RAX, AMH, B3GALT6, AKAP7, ATP6V0A2, RGS19, PHOX2A, SOX30, PHLDA1, ACTN3, HRG, RRAGB, KIN, SLC39A14, PORCN, MYH13, SSX2IP, CD81, ARL2BP, RCOR1, E2F8, SLC1A4, NFIB, SLC12A3, FMO4, BICD1, PAWR, ATP6V1G3, TMEM132B, GAL3ST4, TXLNG, DYNLRB2, CEP70, ANKMY1, CCR3, OSGIN2, LRRC41, MYOZ1, TUBG2, PTPRH, SIRT1, RIGI, OR5A1, SLC23A1, SEMA3C, B3GALT1, RBBP6, TUBB3, ENTPD8, MAP4K5, CCDC80, GPR139, AMIGO2, ADGRF1, FRS3, PTH1R, DDX3Y, TRIM21, ERO1B, XRN1, PTBP2, CYCS, GAPDHS, SLCO4C1, DLL3, SRRM1, STARD6, PCGF6, GBA2, ADGRG1, WNT3, RASSF10, OR5P2, MYOC, LEAP2, ABCC8, FITM1, PPP1R9A, PARVB, ATP8B3, PENK, PLSCR1, LMNTD1, ZNF174, FBXO44, ZDHHC24, SHD, SLC25A25, CHODL, EEF1A2, FBXW10, SRMS, OPCML, ALDH1L2, ABHD10, ABRACL, ETV4, SLC27A2, RNASE9, TICAM2, C1orf146, COL16A1, SP4, SCARA5, SLC49A3, LRIG3, KRTAP15-1, IFIT1B, LIFR, MESP1, CPOX, MIS18A, PIBF1, OR4K15, SLC8B1, SIX2, MMP24, LGALS2, AVPR1A, GIMAP6, LCE3B, ATP2A3, ZAP70, OTUD4, RADIL, DSG2, ALCAM, GOT1L1, FOXD3, HSPA4L, ANKS4B, OR2AK2, IGFBP1, FGF11, YWHAQ, ITIH1, ZNF296, TAFA5, CA10, SERPINB12, STAT1, CDKL1, CCL7, CFAP43, MPC2, ANGPTL4, STK38, FOXB1, DUSP4, ARHGAP31, IL18RAP, CCL21, NINJ2, PCDH11Y, IGFBP2, KRT20, SERPINH1, CBR3, B3GAT1, KLK10, DONSON, GFRAL, LOXL4, KITLG, ATF5, GNPDA1, TRIM31, PDK1, TAF7, ZC3H12D, COL1A2, GLDN, AUH, IL27, HSPA1A, PLCXD1, GBE1, LMOD2, FYCO1, SSTR3, COX19, TGM1, SORCS3, PIGV, IL2RB, KPNA6, TES, NR4A1, AKAP3, FAT3, FIGLA, DOCK9, E2F7, SGMS1, TLL1, TMEM196, BTNL2, CCL5, SLITRK4, LMNB2, PRSS48, TSSK1B, OR9G4, TJP3, CCER1, CCNG2, SRPX2, HACD2, VPS37B, CP, RTN4RL2, AAAS, FKBPL, GSTA5, MKX, ISL1, OR5AR1, LEFTY2, FOXE3, IFNA4, SNCG, SOHLH2, ARRDC3, ZBED4, OR2AE1, CKMT2, UBE2V1, KCNAB3, SP7, GALP, DNAI1, FGF10, HSD17B1, CNKSR1, TOR1AIP2, GZMH, AP2M1, SH3BP5, TNFRSF18, MLPH, SNX7, YIPF2, IGFBP5, CFLAR, MPHOSPH6, DRC3, CEACAM3, CASP3, CDCA4, CCT6B, C1S, LGSN, ALDH5A1, ZNF48, GIPC3, HOMER2, CHST4, MPEG1, CCDC110, FOXE1, GBP4, TRH, NOTCH4, MYOZ3, CAPN9, CLDN11, PTCHD1, HSD11B2, UTP3, ZNF665, DUSP3, ENPP5, MYL7, VASH1, BDH1, CENPL, PTK2B, OR56B4, C1orf87, ALKBH8, TCF15, LYPD1, ABCG1, PXYLP1, TRIM5, ADAMTS5, PYY, BCAN, SLC5A8, KCNJ14, MAPKAPK3, SOX18, PRPH2, RBM39, AHSG, CISD1, KCNB1, VAX1, DDX59, TMPRSS3, PPP1R14D, LPAR6, RORB, GALC, UCP1, GDA, SNX9, LRRC32, HMGA1, IRAG1, SCGB1A1, MRTO4, TRPM2, MYL10, LZTS2, MYBL1, TMEM102, SLC35D3, ZNF770, TNNI2, JPH1, SIGLEC7, OR5L1, STK32B, COL6A3, PGM2L1, CMC1, LSM1, IFIT3, OR51B2, GEM, KRT77, SDR9C7, SLC10A7, DYNLT3, APOA4, DNAJC15, RHOBTB3, BMPR1A, COL9A1, DRD1, CYP3A43, GPNMB, BBS5, PDE4B, KIRREL3, EBI3, GRAP2, IGSF11, UEVLD, GHSR, PROK1, PSD4, AGXT, SPP1, DCPH1, BORCS5, MIX23, DDHD2, CCDC25, QRICH2, PCSK9, SLC35B4, COL9A3, ZIK1, DUSP9, FGF7, CYBB, RIC8B, PUS7L, TMEM145, FOS, IRF8, DIO3, NEK3, ZNF280B, FGF8, GNAT3, CDH5, MCMDC2, CLEC11A, DLK1, POLK, GJB2, SLCO1C1, CDNF, ANKRD34B, FXYD3, TTLL9, SLC51A, SYNE2, TUBA3E, MYRIP, TLL2, AFAP1, MYO7A, TBC1D15, ARHGAP25, LIPG, ZNF830, BBS4, CYP4F12, PRSS21, CBFB, SPATA2, RSAD2, TBC1D1, SP140, SLFN12L, ACVR2A, PDCD10, PMS2, SIDT2, NAB1, KLK11, TMCC3, RDH10, OLFM4, OR51A2, TAS2R41, OR6B2, RBP7, FBXO41, PNLIPRP2, NUDT15, DNAH3, ZNF654, OR2L3, KATNIP, DDX28, AQP2, MAOB, DNAJC5G, DUSP1, TSPAN9, ARHGEF2, CHRM4, GAB2, RBM41, OR10K2, MAP2K4, ANXA13, B3GNT5, GRM3, STK32C, CYP2C19, CEP97, B3GALT5, CCDC66, SIDT1, RNASE3, PNMT, CYP2B6, OR6C65, TRDN, GJA10, DHX16, PLA2G10, BIVM, GPIHBP1, STAU2, GNA15, DNA2, GALR1, POU2F1, PHTF2, GHRL, LRRC15, LENG9, DRC8, CLCNKB, HAPLN3, UTP18, ATP6V1E2, RPL27A, S100A9, RGS16, SFT2D1, KCNA3, OR13D1, AMBP, OR51G1, ICAM1, IFIH1, ZCCHC10, CCL13, SLC19A2, SPRED2, NALF2, FGF17, TMEM183A, RPP38, OR5H1, FKTN, ANKRD12, ENHO, OR4A16, RGS11, FAHD1, ANXA10, TCP11, OR5I1, DNAJB9, RPF2, CHD7, PALB2, CDK6, RAB11B, ARSI, NT5C1A, GBP7, DEXI, TGOLN2, ZNF775, CNKSR2, OR5W2, KDM7A, S1PR3, PLEKHG4, FAXC, SLC18A2, OR4C46, CPXM1, OXSM, ESCO1, SLC43A3, MRPL16, TCEAL3, OGN, CPNE9, AR, OR5K4, KCNK7, HORMAD1, LIN9, DPYS, MAGEA11, FASTKD2, OR12D2, CRYGB, UBQLN3, OR6C70, CD3D, MBD3L1, SFRP1, XKR7, DAB2, TNS1, MFAP2, TUBA3D, EYA1, CLK2, TRIB3, SELPLG, RPL13, CST5, OR6X1, WDR6, DCAKD, ZNF93, RAB3A, GJA3, ITGA8, BMF, LPIN1, TRMT6, PLEKHA5, ARL5B, POLR2H, PTPRU, RNF186, OR56B1, ASAH2, OR8I2, UBE2V2, GRM8, HAND2, RAD51AP1, MORN1, TEC, ARHGAP4, AK4, OR52E8, DES, DUSP6, TRPC1, CSPP1, SPIN2A, CD70, OBI1, IQGAP3, HS3ST1, TM7SF2, COL5A1, CYTH1, SLC6A13, RPRML, SPRY2, COL6A1, CLSPN, COX6B1, CTNS, CD164, LPP, USP25, ETV1, IHH, TFF2, FN3K, TRIM62, PGRMC1, RBM43, CHCHD7, GLYAT, DCAF12L1, PSTK, PRDM6, ZDHHC17, TRIM63, CTNNAL1, CCDC70, KRT31, PNOC, ORC1, TIMP3, POLR3G, H3-4, RAMP3, CD69, XAF1, TIPE2, ZFYVE9, BCL9, PROKR1, MYO18B, SZT2, VAV3, TSPO, KCNF1, PAPPA2, SYT15, UPB1, ADAT1, KDELR3, KLHL7, DTWD1, MMD, OR11H4, GMFG, CHD1L, RCSD1, POU4F1, MEGF6, IFITM5, TMOD1, SLC28A1, IER3, TMX4, TRMU, TFRC, PEX11A, RPS6KA6, SERPINF1, COIL, TNFRSF21, H4C3, ABCB9, MPO, VDR, FBN1, PDE2A, LYSMD2, ZSCAN21, DUSP2, TWIST1, RND2, ALDH1L1, COL12A1, DYNC1H1, STYK1, EGFL6, EHD2, PLCG2, CFAP61, GNAZ, ITCH, PMS1, KCNAB1, TBXT, ADH7, INTS7, HSPB7, TGM2, DUOX2, SYCN, OR10G2, KIF19, IFIT2, OR5H6, OR6C4, LYRM7, DMRTA1, STARD8, HMGA2, CWC27, SEMA6D, BCL2, MMAA, FXYD6, NKX1-2, TREX2, SLC24A1, CTCFL, LOXL1, PLAGL2, YTHDF3, LRP2, OSTM1, ATP2B2, ASPH, ZIC4, TRIM35, OSBPL1A, MTMR2, RNF7, FAS, CD79B, REG3A, CIDEA, IFNA7, HYI, RASGRP4, OTUD1, KRT71, MAL, OR2D2, ABCA6, IMP3, VSX2, LRIT2, HPGD, SNRPD2, GCM1, CTF1, TMEM171, ADM2, OR8A1, PELI2, NETO2, GAP43, TRIM72, CDH18, ARHGEF4, TNR, DNAH6, ACTL6B, SPATA1, NR5A2, LGALS3BP, COL3A1, MRPS16, NTF4, FNTB, GPR55, RDH16, WNT2B, GRIA2, UNC13C, TAB3, SLC5A4, SNX16, TRPV3, MOSPD2, SSX5, FANCB, SFT2D3, CCND3, KDM8, HIC2, PSD2, INHBC, IL9, ZNF579, SEZ6, NID2, FGFBP1, AGFG1, CHAC1, SAA1, OR5M9, ANKRD45, GPR150, YIF1B, ACTL7B, TOM1L2, COL22A1, PCDHB3, ZNF7, EXOC6, OR5K1, B3GNT4, GRM1, UTP6, SCN9A, NARF, KCNK12, KLK6, KLK7, TCERG1L, HTR2C, CKMT1B, NPR3, RPP30, GATM, EFCAB7, C14orf39, LRTM2, THRSP, KCTD7, FEV, KLHL14, ACRBP, BCAS1, IGFALS, RPL23, GLRX, LHX8, GP1BA, KCTD8, RAB11FIP2, MYSM1, OR1B1, DEF6, MS4A3, PAX6, MAGT1, DNALI1, EIF4EBP1, SPTSSB, RIPPLY1, MAMDC2, CTNNA3, UCHL5, DLX3, OR5M11, LRIT3, STX8, RAB11FIP1, DOC2A, SERPINA9, ANKRD26, CCR10, LGI1, GABRB1, PDCL3, LARP4, HTRA4, IQUB, DCAF12L2, ARPP21, SIGIRR, STOM, HMGN5, SLFN13, DNTTIP2, BCAT1, ZSCAN18, SNX20, POU2F2, SCN11A, LALBA, BCHE, DNAJA4, CFAP36, CLP1, SKIC2, SRFBP1, PI15, SLC15A4, SLCO2A1, DISP3, GNG4, NET1, FSIP1, ETV3L, ST6GALNAC1, CAMTA1, NMNAT3, GRK6, SPOCK1, NALF1, TMEM178A, CEP43, OTP, SAXO2, COL2A1, POLR2K, SPTA1, PRKG2, NEMF, NT5DC2, TENM1, GPR17, SGSM1, KY, CEP135, JAZF1, CXCL10, SALL1, PCDHB11, GET3, IGF2, PRKAR2A, C1QA, FNDC3A, USH1C, KREMEN2, FAM43B, CDHR2, DCN, ABCC1, SKAP2, CEP95, NEDD4L, ANKRD1, GFRA3, SLFN5, SCLT1, IL1RN, CARF, CTH, GAN, ZBTB18, OVOL1, NEXN, TNNT2, OR10C1, FSHB, OMP, LUZP2, NAA16, SMARCD1, ZNF143, NPL, PCP2, SGPL1, STX1B, NUP210L, ADAMTS3, PKDREJ, CMTM8, PTBP1, XPC, SYN1, RPS12, CD72, IL17B, GRIK2, SPDL1, IFI44, TM4SF1, CEBPZ, HAPLN2, OR7G2, PROM2, DHRS1, RPS6KL1, ERAP1, CEMIP, OTUD6B, SEMA7A, GGT7, LHX3, KPNA1, ZNF467, RASL12, CRNN, KIF21B, CCNJ, STAT4, LPO, DDHD1, OR9G1, MAB21L2, SLC16A2, PLPP7, CPLX1, RHOH, SCG5, F2R, LTB4R2, PPARA, RIPK2, CALB2, GPATCH1, CCDC28A, CHGA, ATP6V1D, OR52N2, DNAAF5, SLC35D1, AKR1C3, KLK9, PNRC1, H2AC4, USP18, IRF1, OR2A2, HERC2, LPAR3, MGAT3, PPP3CC, ESX1, L2HGDH, CENPI, EDEM1, SLC25A15, SPEF2, NKX2-8, HBQ1, OR13A1, SOCS7, KCTD14, NEUROG1, USP16, CERK, FGF6, CABLES1, ITGAX, OR52A1, ENTPD3, FLNC, SGK3, LGI3, GPRC5A, TRIM8, LSM5, ENTPD4, IRF7, ITGAD, CEBPE, BMP2K, LIN54, SETDB2, PIGX, TARS3, SFMBT1, CACNA1G, FTCD, HOXB2, ELK1, HBE1, COL6A6, NUDT10, ZNG1B, TBXA2R, CILP2, CCNC, RGS22, OR8G1, COL23A1, SYNDIG1L, ARHGEF6, ST8SIA2, RTP4, COL19A1, STOX2, TMEM60, SCT, BHLHE40, SPIC, CABP7, RCN3, PHGDH, GEMIN6, ERBB4, RASA3, PTPRO, TBC1D24, C1orf115, FBXL7, SAMD4B, PTGDR, SLC35A5, ODF2L, CEBPD, LIG4, HCLS1, KBTBD8, NKX6-1, SNAP29, MCL1, NUDT12, RPA3, LYRM1, CALML5, KCNA1, AVPR1B, CORO2A, RABEP2, GNL3, FOXP2, TAX1BP3, LDHAL6B, PIR, CBLC, FIBCD1, OR4C13, TNFSF10, TRPM5, GIN1, CDC5L, H4C6, CCDC174, FRMD8, UPK3A, CAP2, CELA3B, SOX5, FSD2, ACKR1, LDHB, TOP1, CNNM2, IL22, AVP, ADAMTS18, NAP1L2, RUNX1T1, TEX9, ARHGAP24, SH3TC2, KCNRG, HMX2, GMEB1, NANP, TMEM139, INSM2, ATOH7, DOCK8, USP49, ZPBP, DUSP10, TM4SF19, PRKCI, COL27A1, VAV1, LDLRAD2, ALDH3A1, H4C14, PPM1K, RAD54B, TFAP2C, CA1, LRRC4B, CLDN20, SCOC, F2, NUTM1, LRP1B, WDR37, PITX1, MLKL, MYOM2, CLIC5, PREX1, ADAMTSL1, P3H2, C1QL2, PLIN5, LIF, GRK4, GDF2, SPO11, GNMT, BIRC3, PCTP, APOA5, SNX10, TMF1, TLR6, SMAD6, EMILIN1, TMEM45A, LMX1B, MTF1, BTG2, TAOK1, CCP110, TEKT5, IL1R1, POLN, TCEAL1, LIN28A, LPAR2, MX1, CD68, ADIPOR2, WHR1, SLC44A1, TERT, TBX2, SCGB3A1, MYO9A, CDSN, PLEKHA3, CYYR1, ACTRT1, INHBB, LIX1, PLEC, DHRS3, THEM6, ACTR6, OR8K1, PI4K2B, PLA2G12B, DLL4, PLD2, BICDL1, GPR146, ARHGAP18, GRM5, RND3, BTBD3, ZNF367, RRM2B, CAV3, DNMT1, RBMXL2, MEF2D, LTN1, TBC1D22B, MME, TESK2, SEPHS2, CHRAC1, DSCAML1, SYT9, GDF9, CXCL14, EPPIN, DDB2
